Paper: PMC9788057
Source: Rummagene, which extracts columns of genes from supplementary tables. Genes are given as human symbols even where the study used another organism, and not in the table's order.

Column: medicina-58-01749.pdf-0-Gene
Genes (6): NLRP1, IL18, BDNF, CXCL1, IL6, CXCR2

Column: medicina-58-01749.pdf-2-NO
Genes (8): C7, C9, C3, C5, C4A, C12orf57, C6, C2
